Paper: PMC11539756
Gene lists read by software from the paper's tables and supplementary files (Rummagene). Names were converted to human gene symbols, whatever the organism studied; row order is not kept.

Column: 12967_2024_5779_MOESM1_ESM.docx-0-Glutamine_metabolism_related_genes
Genes (20): CKM ALDH4A1 ARG1 HEMK2 CREBBP FBL GPT UROC1 MAPK14 ARHGAP11B EIF4E ATP1A4 FBLL1 ANPEP TAT ADHFE1 TRMT112 SIRT7 SLC25A12 ARG2

Column: 12967_2024_5779_MOESM1_ESM.docx-0-Glutamine_metabolism_related_genes_1
Genes (20): TGM2 TGM1 NUCLEOLIN EPB42 CLN3 ASRGL1 NADSYN1 GLS PCK2 ALDH18A1 TGM3 ATP2B4 FAH ASL F13A1 DDAH1 QRSL1 DDAH2 DAO ASS1

Column: 12967_2024_5779_MOESM1_ESM.docx-0-Glutamine_metabolism_related_genes_2
Genes (19): GLUD2 PCK1 GLUD1 SLC25A13 GLUL TGM7 NAGS GOT2 COX10 TGM6 COX5A GLS2 GOT1 COX16 TALDO1 NOS1 GAD1 GAD2 LGSN

Column: 12967_2024_5779_MOESM1_ESM.docx-0-Glutamine_metabolism_related_genes_3
Genes (20): PDP1 ATP1A3 PRODH2 AGMAT AADAT PNPO PYCR1 NOS3 NOS2 OTC PYCR2 NOXRED1 PYCR3 ATP1A1 ATP1A2 PRODH TNFRSF11B AQP1 NDUFC2 OAT

Column: 12967_2024_5779_MOESM1_ESM.docx-0-Glutamine_metabolism_related_genes_4
Genes (19): ALDH5A1 ATP1B3 CAD ATP1B1 DGLUCY FPGS ASNSD1 ATP1B4 CPS1 ATP1B2 CA2 CTPS2 ASNS AMDHD1 CTPS1 FXYD2 CA4 ATCAY ART4

Column: 12967_2024_5779_MOESM1_ESM.docx-0-Glutamine_metabolism_related_genes_5
Genes (19): SLC4A4 MECP2 SLC9A3 GMPS PCK2 GLYATL1B PCK1 GFPT2 SLC38A3 SLC25A10 HAL KYAT1 GFPT1 GCLC GGT1 GLYATL1 GCLM FTCD MTHFS

Column: 12967_2024_5779_MOESM1_ESM.docx-0-Glutamine_metabolism_related_genes_6
Genes (18): NDUFB10 SLC39A8 SLC38A1 MDH1 PFAS NIT2 RIMKLA GATC NR1H4 TGM4 SLC7A7 TGM5 GATB PPAT SIRT4 PHGDH SLC7A11 RIMKLB

Column: 12967_2024_5779_MOESM1_ESM.docx-1-Cox_genes
Genes (7): CAP1 CCL5 AHNAK CDC42SE1 AREG CD36 CD52

Column: 12967_2024_5779_MOESM1_ESM.docx-1-Cox_genes_1
Genes (7): CTSD CORO1A FABP5 EREG CFD CDCA7L HLA-DPA1

Column: 12967_2024_5779_MOESM1_ESM.docx-1-Cox_genes_2
Genes (6): IFI30 LGALS1 HLA-E ITGB2 LST1 LTB

Column: 12967_2024_5779_MOESM1_ESM.docx-1-Cox_genes_3
Genes (7): NUCB2 PSAP RIPOR2 S100A4 MS4A3 SH3BGRL3 SPINK2

Column: 12967_2024_5779_MOESM1_ESM.docx-1-Cox_genes_4
Genes (5): UBC STMN1 VSIR TNFAIP2 VCAN
